Paper: PMC7870822 (part 7 of 12)
Source: Rummagene, which extracts columns of genes from supplementary tables. Genes are given as human symbols even where the study used another organism, and not in the table's order.

Column: 41467_2021_21146_MOESM12_ESM.xlsx-Supplemental_Data_File_10-Unnamed_399
Caption: according to analyses using the hypergeometric test (Supplementary Fig. 4a and Supplementary Data Files 8–**10**)  Supplementary Data 10
Genes (19): ARL6IP5, CASP1, CCR6, CTLA4, CYP17A1, CYP2B6, EP300, GJB6, GZMB, HIF1A, HLA-E, LIPE, MAP4K4, MYH7, PADI4, PRTN3, SLC6A8, TPH2, TXNRD1

Column: 41467_2021_21146_MOESM12_ESM.xlsx-Supplemental_Data_File_10-Unnamed_400
Caption: according to analyses using the hypergeometric test (Supplementary Fig. 4a and Supplementary Data Files 8–**10**)  Supplementary Data 10
Genes (19): ADORA1, ANGPT1, ANK1, ATP13A2, ATP1A2, BTBD9, CCR7, CETN2, CLOCK, CXCL3, HRAS, IL1RAP, LIG4, LY86, PLEKHA7, RXRA, SOX4, TCP1, TRAF3IP2

Column: 41467_2021_21146_MOESM12_ESM.xlsx-Supplemental_Data_File_10-Unnamed_401
Caption: according to analyses using the hypergeometric test (Supplementary Fig. 4a and Supplementary Data Files 8–**10**)  Supplementary Data 10
Genes (19): ADH1B, BMP4, CST3, DHFR, EGF, ESR2, FOXD3, GDF15, GPX3, HSPA1A, HSPA2, IL10RA, IL11, NFKBIA, PTPRN, SLC3A1, SV2C, TP53, WDR3

Column: 41467_2021_21146_MOESM12_ESM.xlsx-Supplemental_Data_File_10-Unnamed_402
Caption: according to analyses using the hypergeometric test (Supplementary Fig. 4a and Supplementary Data Files 8–**10**)  Supplementary Data 10
Genes (19): ABCC8, ADRB1, ATP1B1, BACH2, CHD1L, CNR1, COL10A1, CYP3A4, DSG2, FGF2, HHEX, HSPA1B, ICOSLG, IFNAR2, IL2RG, JUN, SLC29A1, TCF7L1, TGFBR3

Column: 41467_2021_21146_MOESM12_ESM.xlsx-Supplemental_Data_File_10-Unnamed_403
Caption: according to analyses using the hypergeometric test (Supplementary Fig. 4a and Supplementary Data Files 8–**10**)  Supplementary Data 10
Genes (19): ADRA2B, CD40, CHRNB4, CLN8, CSNK1E, CYP3A5, DNMT3B, FCAR, HMGA1, ICA1, IGFBP3, IL31, IL5RA, NPY2R, PRODH, RHOA, TAPBP, TGFBI, TLR9

Column: 41467_2021_21146_MOESM12_ESM.xlsx-Supplemental_Data_File_10-Unnamed_404
Caption: according to analyses using the hypergeometric test (Supplementary Fig. 4a and Supplementary Data Files 8–**10**)  Supplementary Data 10
Genes (19): APOBEC3G, CD40LG, CPS1, CYP11B2, DDB1, F7, HAVCR1, HRAS, HSPA1B, IL1R2, KIT, LPL, MS4A2, NUDT2, P2RY2, PLCB1, TLE1, TOPORS, VCAM1

Column: 41467_2021_21146_MOESM12_ESM.xlsx-Supplemental_Data_File_10-Unnamed_405
Caption: according to analyses using the hypergeometric test (Supplementary Fig. 4a and Supplementary Data Files 8–**10**)  Supplementary Data 10
Genes (19): AGTR1, ALPL, CDKN1C, CNDP1, CPT1A, CSF1, CXCR4, DNM2, EREG, HSPA1L, IRF5, KCNJ9, LPO, LTBP2, NAT2, NFE2L3, PTEN, REG3A, TNFRSF10B

Column: 41467_2021_21146_MOESM12_ESM.xlsx-Supplemental_Data_File_10-Unnamed_406
Caption: according to analyses using the hypergeometric test (Supplementary Fig. 4a and Supplementary Data Files 8–**10**)  Supplementary Data 10
Genes (19): CCR2, CYP1A2, F13A1, FOXO3, ICAM4, ITK, KRAS, LRP6, MYH9, NHERF1, NPPC, OSR1, PGC, PNPLA3, RASGRP3, SERPINA1, TNFRSF14, TRAF2, XRCC4

Column: 41467_2021_21146_MOESM12_ESM.xlsx-Supplemental_Data_File_10-Unnamed_407
Caption: according to analyses using the hypergeometric test (Supplementary Fig. 4a and Supplementary Data Files 8–**10**)  Supplementary Data 10
Genes (19): ACVRL1, AGER, CETP, CNR1, ERCC2, F3, FHIT, FLI1, FPGS, IFNAR1, ITPR1, LRP5, ME2, PAH, PLAU, TRAF2, TRAP1, TRIO, UGT1A7

Column: 41467_2021_21146_MOESM12_ESM.xlsx-Supplemental_Data_File_10-Unnamed_408
Caption: according to analyses using the hypergeometric test (Supplementary Fig. 4a and Supplementary Data Files 8–**10**)  Supplementary Data 10
Genes (19): ADH1B, AKT2, BLZF1, C4A, CEBPE, CPB2, GNMT, IGFBP1, ITPR2, KDR, KLRB1, KLRK1, MECP2, MEF2C, PDGFRA, PEBP1, SCNN1G, SELE, TSGA10

Column: 41467_2021_21146_MOESM12_ESM.xlsx-Supplemental_Data_File_10-Unnamed_409
Caption: according to analyses using the hypergeometric test (Supplementary Fig. 4a and Supplementary Data Files 8–**10**)  Supplementary Data 10
Genes (19): AKT1, ALPL, CAV1, CNR1, DKK1, GSTO2, IGFBP2, ITPR3, KIR2DL5A, MEF2A, MEFV, MOSPD2, NDUFB3, PRDX3, RARB, SLC2A1, TXNIP, UBE2L3, UBE2T

Column: 41467_2021_21146_MOESM12_ESM.xlsx-Supplemental_Data_File_10-Unnamed_410
Caption: according to analyses using the hypergeometric test (Supplementary Fig. 4a and Supplementary Data Files 8–**10**)  Supplementary Data 10
Genes (19): ALDH2, ASPA, CHUK, CNTF, CXCL11, CYFIP2, F2R, FANCA, IFNGR1, JAK1, MEF2C, PRDX5, RPA4, STAT3, TFAP2B, TLR9, TNFRSF10A, UCP2, VEGFC

Column: 41467_2021_21146_MOESM12_ESM.xlsx-Supplemental_Data_File_10-Unnamed_411
Caption: according to analyses using the hypergeometric test (Supplementary Fig. 4a and Supplementary Data Files 8–**10**)  Supplementary Data 10
Genes (18): ABO, CCL24, CHEK2, CLEC16A, FCGR1A, GGH, GNPTAB, GRIK1, IFNGR2, IRF2, KLRC2, MSRA, OPA1, PLAU, PRDX6, SOCS3, UGT1A9, VLDLR

Column: 41467_2021_21146_MOESM12_ESM.xlsx-Supplemental_Data_File_10-Unnamed_412
Caption: according to analyses using the hypergeometric test (Supplementary Fig. 4a and Supplementary Data Files 8–**10**)  Supplementary Data 10
Genes (19): ADIPOR1, APAF1, C19orf12, CD22, CYSLTR1, GEMIN4, HSPA1A, IL17F, IL37, IRF3, ITGB3, MST1, PPIG, SLC6A4, SMAD9, TCF20, TOR1A, UBE2N, VWF

Column: 41467_2021_21146_MOESM12_ESM.xlsx-Supplemental_Data_File_10-Unnamed_413
Caption: according to analyses using the hypergeometric test (Supplementary Fig. 4a and Supplementary Data Files 8–**10**)  Supplementary Data 10
Genes (18): AKT1, BMP4, CD24, FCGR1A, GEMIN4, HAP1, HLA-DRB5, INS, IRF8, KNG1, MMP10, OSBPL1A, PRKRA, RGS1, SOCS1, TRAF3IP2, WASF2, XDH

Column: 41467_2021_21146_MOESM12_ESM.xlsx-Supplemental_Data_File_10-Unnamed_414
Caption: according to analyses using the hypergeometric test (Supplementary Fig. 4a and Supplementary Data Files 8–**10**)  Supplementary Data 10
Genes (18): ARG1, BTK, C4B, CD24, CLN3, CXCR2, F2RL3, FCGR2C, HLA-DRA, INPP4A, LPP, MMP11, MMP7, MTHFS, SPINK5, STAT6, TSC1, ZBTB1

Column: 41467_2021_21146_MOESM12_ESM.xlsx-Supplemental_Data_File_10-Unnamed_415
Caption: according to analyses using the hypergeometric test (Supplementary Fig. 4a and Supplementary Data Files 8–**10**)  Supplementary Data 10
Genes (18): AASDHPPT, APEX1, DDR1, HRG, ICAM5, IL6ST, IRAK1, KCNJ5, KLC1, MDM2, MMP13, OLIG3, PROCR, RUVBL2, SH2B3, SOCS3, TIMD4, TXN

Column: 41467_2021_21146_MOESM12_ESM.xlsx-Supplemental_Data_File_10-Unnamed_416
Caption: according to analyses using the hypergeometric test (Supplementary Fig. 4a and Supplementary Data Files 8–**10**)  Supplementary Data 10
Genes (17): ABCD1, ABCF2, APEX1, CXCL9, EEF1E1, IFNGR1, KCNE4, LILRA3, LRRK2, LTC4S, MIF, MMP14, NAT8, NOD1, NPHS2, ORMDL3, TACR2

Column: 41467_2021_21146_MOESM12_ESM.xlsx-Supplemental_Data_File_10-Unnamed_417
Caption: according to analyses using the hypergeometric test (Supplementary Fig. 4a and Supplementary Data Files 8–**10**)  Supplementary Data 10
Genes (17): ACAT2, ALDH2, APOBEC3B, CD1A, CEBPA, CMA1, EPO, FUT2, GLO1, HSPA1B, LNPEP, MMP15, RUNX3, SLC6A4, SLC7A6, TBKBP1, XIAP

Column: 41467_2021_21146_MOESM12_ESM.xlsx-Supplemental_Data_File_10-Unnamed_418
Caption: according to analyses using the hypergeometric test (Supplementary Fig. 4a and Supplementary Data Files 8–**10**)  Supplementary Data 10
Genes (17): AKAP1, CD1E, CD44, CNR2, DUSP9, FADS3, FUT3, HLA-DQB2, HSPA6, KCNJ2, MMP13, MMP16, RPS19, TBL1Y, TELO2, TNFRSF25, TXNIP

Column: 41467_2021_21146_MOESM12_ESM.xlsx-Supplemental_Data_File_10-Unnamed_419
Caption: according to analyses using the hypergeometric test (Supplementary Fig. 4a and Supplementary Data Files 8–**10**)  Supplementary Data 10
Genes (17): ADAM8, AGTR1, ASF1B, CD4, CHRM2, GCH1, GCKR, HLA-DOA, HSPA9, MICB, MMP17, P2RX6, RAD51, RTEL1, SLC16A9, SPG11, VTCN1

Column: 41467_2021_21146_MOESM12_ESM.xlsx-Supplemental_Data_File_10-Unnamed_420
Caption: according to analyses using the hypergeometric test (Supplementary Fig. 4a and Supplementary Data Files 8–**10**)  Supplementary Data 10
Genes (17): ACAT2, BARD1, BIRC5, CD8A, COL1A1, EHF, FAM13A, GALNT4, ITGA4, MAPK1, MBD3, MTHFD1L, MUC7, NAA25, NRXN1, PSMB9, RB1

Column: 41467_2021_21146_MOESM12_ESM.xlsx-Supplemental_Data_File_10-Unnamed_421
Caption: according to analyses using the hypergeometric test (Supplementary Fig. 4a and Supplementary Data Files 8–**10**)  Supplementary Data 10
Genes (17): AIM2, BCS1L, CD247, COL5A1, FAS, GPX4, KLRC1, LBH, MMP13, MX1, NAT2, NEGR1, NPY2R, SERPINH1, STAT6, TG, ZNF365

Column: 41467_2021_21146_MOESM12_ESM.xlsx-Supplemental_Data_File_10-Unnamed_422
Caption: according to analyses using the hypergeometric test (Supplementary Fig. 4a and Supplementary Data Files 8–**10**)  Supplementary Data 10
Genes (17): ABCC3, ATG5, BOP1, COL5A2, FOXO3, GP1BB, MYH6, NCAM1, OCA2, OPA3, PLCB1, PRKAA2, RAD51B, RIGI, SH2B3, TRADD, WRN

Column: 41467_2021_21146_MOESM12_ESM.xlsx-Supplemental_Data_File_10-Unnamed_423
Caption: according to analyses using the hypergeometric test (Supplementary Fig. 4a and Supplementary Data Files 8–**10**)  Supplementary Data 10
Genes (17): AZIN1, BANK1, BRCA1, CBX7, CRHBP, CRLF2, FCGR3B, FOLH1, ICOSLG, JAZF1, NCF2, NOS2, PNPT1, PPARD, TDP1, TNFRSF6B, TRIB1

Column: 41467_2021_21146_MOESM12_ESM.xlsx-Supplemental_Data_File_10-Unnamed_424
Caption: according to analyses using the hypergeometric test (Supplementary Fig. 4a and Supplementary Data Files 8–**10**)  Supplementary Data 10
Genes (17): BYSL, CALCA, CCL3, CDKN1B, CRB1, FGB, GP9, IFNA1, MACIR, MAP2K1, MBTPS1, MMACHC, MS4A2, MVK, NCF4, NOTCH4, RAD54L

Column: 41467_2021_21146_MOESM12_ESM.xlsx-Supplemental_Data_File_10-Unnamed_425
Caption: according to analyses using the hypergeometric test (Supplementary Fig. 4a and Supplementary Data Files 8–**10**)  Supplementary Data 10
Genes (17): C1QBP, CCND3, CYP2C9, FGF1, IL13RA1, ITGAX, KLF2, NFKBIA, PGP, PPP1R3B, PTPN22, RFC5, RIPK1, SKIC2, TCN2, TLR1, TNFRSF13B

Column: 41467_2021_21146_MOESM12_ESM.xlsx-Supplemental_Data_File_10-Unnamed_426
Caption: according to analyses using the hypergeometric test (Supplementary Fig. 4a and Supplementary Data Files 8–**10**)  Supplementary Data 10
Genes (17): ADISSP, AGER, AQP4, ASRGL1, CFDP1, CRH, FGG, HBE1, KIR2DS3, LST1, NFKBIB, PADI4, RPS6KA2, SLC40A1, TAPBP, TLR1, UGT2B15

Column: 41467_2021_21146_MOESM12_ESM.xlsx-Supplemental_Data_File_10-Unnamed_427
Caption: according to analyses using the hypergeometric test (Supplementary Fig. 4a and Supplementary Data Files 8–**10**)  Supplementary Data 10
Genes (17): ABO, BHMT, C9orf72, CAD, CASP5, CCR2, CYP11A1, FPR2, GYS1, ITGA2B, KCNE1, LRRK2, NFKBIE, PMS1, SCUBE1, SPARC, TOMM40

Column: 41467_2021_21146_MOESM12_ESM.xlsx-Supplemental_Data_File_10-Unnamed_428
Caption: according to analyses using the hypergeometric test (Supplementary Fig. 4a and Supplementary Data Files 8–**10**)  Supplementary Data 10
Genes (16): AGTR2, APOL1, CCNE1, HSPB1, ICOS, IGF1R, IL17RA, IL7R, NRAS, POLR1H, PSIP1, RHPN2, SERPINH1, SLC30A8, SLC6A2, SNAPC4

Column: 41467_2021_21146_MOESM12_ESM.xlsx-Supplemental_Data_File_10-Unnamed_429
Caption: according to analyses using the hypergeometric test (Supplementary Fig. 4a and Supplementary Data Files 8–**10**)  Supplementary Data 10
Genes (16): ACAA1, CCNE2, CPEB4, CYP19A1, DHFR, DPP4, GPX3, HABP2, HTR2A, HTR4, IRS2, NR1I3, NRF1, SCGB1A1, SMARCD2, TRIM21

Column: 41467_2021_21146_MOESM12_ESM.xlsx-Supplemental_Data_File_10-Unnamed_430
Caption: according to analyses using the hypergeometric test (Supplementary Fig. 4a and Supplementary Data Files 8–**10**)  Supplementary Data 10
Genes (16): C2, CCNF, CD69, DRD4, HAS1, IRF7, KCNIP4, KIR3DL2, MGP, MMAB, NPC2, NRG1, PTPRN, ROR2, SMC1A, TSHR

Column: 41467_2021_21146_MOESM12_ESM.xlsx-Supplemental_Data_File_10-Unnamed_431
Caption: according to analyses using the hypergeometric test (Supplementary Fig. 4a and Supplementary Data Files 8–**10**)  Supplementary Data 10
Genes (15): CCL24, CDC6, COL11A2, EDN2, HBG1, HDAC1, HRG, JAK2, MUC5B, POMC, PTGS1, SMARCA5, SOST, TPP1, TSHR

Column: 41467_2021_21146_MOESM12_ESM.xlsx-Supplemental_Data_File_10-Unnamed_432
Caption: according to analyses using the hypergeometric test (Supplementary Fig. 4a and Supplementary Data Files 8–**10**)  Supplementary Data 10
Genes (16): ANKRD27, APIP, CCR2, CD5, CDC7, CFHR2, COX8A, CYBB, ERCC2, HDAC2, HHEX, IL2RG, NR1H2, SELP, TOP2A, TP53INP1

Column: 41467_2021_21146_MOESM12_ESM.xlsx-Supplemental_Data_File_10-Unnamed_433
Caption: according to analyses using the hypergeometric test (Supplementary Fig. 4a and Supplementary Data Files 8–**10**)  Supplementary Data 10
Genes (16): C3, CD209, CD6, CHAF1A, CR1, EGF, HGF, IRAK4, KISS1R, KL, NQO2, OPN3, SH2D1A, SLC47A1, THBS1, ZNRF3

Column: 41467_2021_21146_MOESM12_ESM.xlsx-Supplemental_Data_File_10-Unnamed_434
Caption: according to analyses using the hypergeometric test (Supplementary Fig. 4a and Supplementary Data Files 8–**10**)  Supplementary Data 10
Genes (16): ALOX5, CD274, CFB, CIAO1, CTSH, CYBRD1, F8, GGCX, HLA-A, LPL, MAF1, MMP12, PLCE1, PRDX2, TGFB2, TRAF5

Column: 41467_2021_21146_MOESM12_ESM.xlsx-Supplemental_Data_File_10-Unnamed_435
Caption: according to analyses using the hypergeometric test (Supplementary Fig. 4a and Supplementary Data Files 8–**10**)  Supplementary Data 10
Genes (16): ABO, ADA, AMPD1, CLCN6, CORT, DDR1, FKBP5, IRF7, ITGB2, LAPTM4B, NR1H2, PAK1, SLX4, TGFBR1, TIMP3, WFS1

Column: 41467_2021_21146_MOESM12_ESM.xlsx-Supplemental_Data_File_10-Unnamed_436
Caption: according to analyses using the hypergeometric test (Supplementary Fig. 4a and Supplementary Data Files 8–**10**)  Supplementary Data 10
Genes (16): CD19, CSE1L, CXCR1, CXCR3, DUOX2, IL38, IRF4, ITGA3, MUC6, NAAA, RNASE3, SLC22A12, TGFBI, TIMP4, TNIP2, VCAM1

Column: 41467_2021_21146_MOESM12_ESM.xlsx-Supplemental_Data_File_10-Unnamed_437
Caption: according to analyses using the hypergeometric test (Supplementary Fig. 4a and Supplementary Data Files 8–**10**)  Supplementary Data 10
Genes (16): BLM, CFTR, DDX11, GNB3, IL17A, IL17RC, KLF11, MC1R, MYH1, NOX4, SIGIRR, SMAD3, TERT, UBE3C, ULK3, WNT2

Column: 41467_2021_21146_MOESM12_ESM.xlsx-Supplemental_Data_File_10-Unnamed_438
Caption: according to analyses using the hypergeometric test (Supplementary Fig. 4a and Supplementary Data Files 8–**10**)  Supplementary Data 10
Genes (16): BTN2A1, CCR3, CXCL5, DDX18, HLA-DMB, HPS3, HSD3B2, IL10RA, IL16, IL27RA, JAK2, MAP3K7, PAH, RSPO3, SOD3, SUZ12

Column: 41467_2021_21146_MOESM12_ESM.xlsx-Supplemental_Data_File_10-Unnamed_439
Caption: according to analyses using the hypergeometric test (Supplementary Fig. 4a and Supplementary Data Files 8–**10**)  Supplementary Data 10
Genes (16): CASP14, CD83, CHGB, CPB2, CRELD1, DDX21, GAN, IKZF3, KCNJ11, KLRC1, LY86, MAP3K7, MGMT, RASSF1, TAP1, TNFRSF11B

Column: 41467_2021_21146_MOESM12_ESM.xlsx-Supplemental_Data_File_10-Unnamed_440
Caption: according to analyses using the hypergeometric test (Supplementary Fig. 4a and Supplementary Data Files 8–**10**)  Supplementary Data 10
Genes (16): BMPR2, CBS, DDAH2, DDX23, FANCG, GTF2H5, HLA-DQA2, ITGA6, KCNQ1, MAGI2, NR1H3, P2RY1, PARP1, PRPF3, SLC23A1, TLR10

Column: 41467_2021_21146_MOESM12_ESM.xlsx-Supplemental_Data_File_10-Unnamed_441
Caption: according to analyses using the hypergeometric test (Supplementary Fig. 4a and Supplementary Data Files 8–**10**)  Supplementary Data 10
Genes (16): ACAT1, CPT1A, DGCR2, ERCC6, IFNA1, IKBKG, IL31, ITPA, LEP, MAPT, NAT1, PROCR, STAT6, TNFRSF8, USP9Y, VIM

Column: 41467_2021_21146_MOESM12_ESM.xlsx-Supplemental_Data_File_10-Unnamed_442
Caption: according to analyses using the hypergeometric test (Supplementary Fig. 4a and Supplementary Data Files 8–**10**)  Supplementary Data 10
Genes (16): ALDH1A1, BRAP, DHCR24, FEN1, IL13, ITGA2, LEPR, NALCN, NQO1, NR1I2, PGAP3, PIP4K2C, PLP1, TCF19, TNFAIP1, TOMM40

Column: 41467_2021_21146_MOESM12_ESM.xlsx-Supplemental_Data_File_10-Unnamed_443
Caption: according to analyses using the hypergeometric test (Supplementary Fig. 4a and Supplementary Data Files 8–**10**)  Supplementary Data 10
Genes (16): C1GALT1, CASP1, CD27, CD4, CSF2, DHCR7, FANCC, FGG, GHSR, IGFBP3, IL6ST, LGALS3, NFKBIE, NR2F2, PPARD, TF

Column: 41467_2021_21146_MOESM12_ESM.xlsx-Supplemental_Data_File_10-Unnamed_444
Caption: according to analyses using the hypergeometric test (Supplementary Fig. 4a and Supplementary Data Files 8–**10**)  Supplementary Data 10
Genes (16): CCL7, CCN2, CD274, DHFR, FOXA2, GSTO1, IL17RA, IL4R, KLRK1, LIG4, MITF, NOS1, PSEN1, SLC25A46, TGFB3, ZMIZ2

Column: 41467_2021_21146_MOESM12_ESM.xlsx-Supplemental_Data_File_10-Unnamed_445
Caption: according to analyses using the hypergeometric test (Supplementary Fig. 4a and Supplementary Data Files 8–**10**)  Supplementary Data 10
Genes (15): CFB, COL1A2, DHCR7, DHX35, FGFR1, GSTT2, IL18RAP, INSR, LMAN1, PLA2G7, SOD1, TAF3, TERF2, TIMP4, ZMIZ1

Column: 41467_2021_21146_MOESM12_ESM.xlsx-Supplemental_Data_File_10-Unnamed_446
Caption: according to analyses using the hypergeometric test (Supplementary Fig. 4a and Supplementary Data Files 8–**10**)  Supplementary Data 10
Genes (15): CASP12, CD86, CPB2, CYP11B2, DCK, DIS3, DKC1, FCGR2C, H3-3A, IFNGR2, KCTD15, LMNA, REG3A, SCN4B, TAX1BP1

Column: 41467_2021_21146_MOESM12_ESM.xlsx-Supplemental_Data_File_10-Unnamed_447
Caption: according to analyses using the hypergeometric test (Supplementary Fig. 4a and Supplementary Data Files 8–**10**)  Supplementary Data 10
Genes (15): ABCG2, ARID5B, CR1, DLAT, F12, HPRT1, IFNGR1, IFNGR2, IL3, LGR5, LTBP1, PLCB1, RDH12, TIMELESS, XRCC3

Column: 41467_2021_21146_MOESM12_ESM.xlsx-Supplemental_Data_File_10-Unnamed_448
Caption: according to analyses using the hypergeometric test (Supplementary Fig. 4a and Supplementary Data Files 8–**10**)  Supplementary Data 10
Genes (15): ADH1B, ATG16L1, CCR2, CD58, DNAJC16, EBNA1BP2, GCLC, HNMT, HSF4, IL10RB, IL1R2, LTBP2, MBD4, NR1I2, SPINK1

Column: 41467_2021_21146_MOESM12_ESM.xlsx-Supplemental_Data_File_10-Unnamed_449
Caption: according to analyses using the hypergeometric test (Supplementary Fig. 4a and Supplementary Data Files 8–**10**)  Supplementary Data 10
Genes (15): ADORA2A, BACH2, CD40, EIF2B3, FANCB, FN1, GATA3, GRK4, HNF4A, HSD17B4, IL18RAP, IRX3, KCTD15, LTBP3, MTHFD1

Column: 41467_2021_21146_MOESM12_ESM.xlsx-Supplemental_Data_File_10-Unnamed_450
Caption: according to analyses using the hypergeometric test (Supplementary Fig. 4a and Supplementary Data Files 8–**10**)  Supplementary Data 10
Genes (15): DRD1, EIF2S1, HABP2, IL18R1, IL9, LTC4S, MAF, PDE4D, POT1, REN, SLC39A7, SLC7A8, TCF7L2, TRPM8, ZIM2

Column: 41467_2021_21146_MOESM12_ESM.xlsx-Supplemental_Data_File_10-Unnamed_451
Caption: according to analyses using the hypergeometric test (Supplementary Fig. 4a and Supplementary Data Files 8–**10**)  Supplementary Data 10
Genes (15): CSF2, EGFR, ELK1, HBB, IFNAR2, LUM, MC3R, PPP1R15A, PPP1R3B, RAC1, RAC2, SLC14A2, TLR10, TNFRSF25, TNFSF4

Column: 41467_2021_21146_MOESM12_ESM.xlsx-Supplemental_Data_File_10-Unnamed_452
Caption: according to analyses using the hypergeometric test (Supplementary Fig. 4a and Supplementary Data Files 8–**10**)  Supplementary Data 10
Genes (15): ADRA2A, ALK, CDK6, CLDN1, CLU, COL18A1, CYBRD1, EXO1, GLO1, IGF1, LYN, PTGFR, SETD2, TNFSF12, XPC

Column: 41467_2021_21146_MOESM12_ESM.xlsx-Supplemental_Data_File_10-Unnamed_453
Caption: according to analyses using the hypergeometric test (Supplementary Fig. 4a and Supplementary Data Files 8–**10**)  Supplementary Data 10
Genes (15): C1QTNF6, CCL26, CNR2, CXCR3, CYP17A1, FAF1, FANCG, GSTO1, KIR2DL4, MAPK1, NFKBIB, SOCS1, TNFSF10, USH1G, XPO5

Column: 41467_2021_21146_MOESM12_ESM.xlsx-Supplemental_Data_File_10-Unnamed_454
Caption: according to analyses using the hypergeometric test (Supplementary Fig. 4a and Supplementary Data Files 8–**10**)  Supplementary Data 10
Genes (15): ADD1, ALDH2, CD109, CYP24A1, FASN, GH1, HTR2C, KIR2DS1, NRF1, PLAU, SLC46A1, SLC4A7, SOCS1, SOD3, STAT4

Column: 41467_2021_21146_MOESM12_ESM.xlsx-Supplemental_Data_File_10-Unnamed_455
Caption: according to analyses using the hypergeometric test (Supplementary Fig. 4a and Supplementary Data Files 8–**10**)  Supplementary Data 10
Genes (15): BPI, CCL17, CHRNA3, FBXO5, FCER1G, FOXO1, IGFBP3, KIR2DS3, OTUD7A, PRL, SCARB1, SERPINA6, STXBP5, TLR6, VWF

Column: 41467_2021_21146_MOESM12_ESM.xlsx-Supplemental_Data_File_10-Unnamed_456
Caption: according to analyses using the hypergeometric test (Supplementary Fig. 4a and Supplementary Data Files 8–**10**)  Supplementary Data 10
Genes (15): ABCC2, BDKRB2, CBLB, DHODH, FEN1, FGFR4, FSCN2, KIR2DS4, NOTCH2, PARP1, PSRC1, PTGES, SFTPB, TRPV3, XIRP2

Column: 41467_2021_21146_MOESM12_ESM.xlsx-Supplemental_Data_File_10-Unnamed_457
Caption: according to analyses using the hypergeometric test (Supplementary Fig. 4a and Supplementary Data Files 8–**10**)  Supplementary Data 10
Genes (15): ANK2, BHMT, CASP7, CLEC7A, CRHR1, CSN1S1, CYP3A5, DCC, FUS, GJB6, HDAC9, KIR2DS5, MMP8, MRAS, TNPO3

Column: 41467_2021_21146_MOESM12_ESM.xlsx-Supplemental_Data_File_10-Unnamed_458
Caption: according to analyses using the hypergeometric test (Supplementary Fig. 4a and Supplementary Data Files 8–**10**)  Supplementary Data 10
Genes (15): ALOX5AP, CASP8, CCNO, CETP, CRHR2, CYP2E1, GART, GP1BA, KIR3DL1, MFN2, MTAP, MTHFD1L, RBM45, RXRA, ZFAND6

Column: 41467_2021_21146_MOESM12_ESM.xlsx-Supplemental_Data_File_10-Unnamed_459
Caption: according to analyses using the hypergeometric test (Supplementary Fig. 4a and Supplementary Data Files 8–**10**)  Supplementary Data 10
Genes (15): ABCC5, AKR1C1, CFB, CYP19A1, DNASE1, DNM3, EPHX1, GCSH, GOSR2, HSPA5, KIR3DL2, ORAI1, PPP1R3A, RAD51B, SLCO1B1

Column: 41467_2021_21146_MOESM12_ESM.xlsx-Supplemental_Data_File_10-Unnamed_460
Caption: according to analyses using the hypergeometric test (Supplementary Fig. 4a and Supplementary Data Files 8–**10**)  Supplementary Data 10
Genes (15): CCL21, CELSR1, CXCR1, CYP2A6, EPCAM, GEMIN6, ICAM3, IL24, IL7, IRS2, KIR3DS1, LRP2, SHOC2, VHL, ZNF366

Column: 41467_2021_21146_MOESM12_ESM.xlsx-Supplemental_Data_File_10-Unnamed_461
Caption: according to analyses using the hypergeometric test (Supplementary Fig. 4a and Supplementary Data Files 8–**10**)  Supplementary Data 10
Genes (15): CARD9, CDK2, CFHR1, CHIA, DRD3, FOXP3, GK, KLK1, NAT8, NHERF2, SLC30A8, SMAD3, THBS1, TLR10, TNFRSF11A

Column: 41467_2021_21146_MOESM12_ESM.xlsx-Supplemental_Data_File_10-Unnamed_462
Caption: according to analyses using the hypergeometric test (Supplementary Fig. 4a and Supplementary Data Files 8–**10**)  Supplementary Data 10
Genes (15): ADA, CASP1, CCN2, CDH1, CELSR2, CYP2A13, DHFR, GCLC, GLRX2, HSD11B1, JAK1, KALRN, PON3, TFAP2B, TNFRSF10A

Column: 41467_2021_21146_MOESM12_ESM.xlsx-Supplemental_Data_File_10-Unnamed_463
Caption: according to analyses using the hypergeometric test (Supplementary Fig. 4a and Supplementary Data Files 8–**10**)  Supplementary Data 10
Genes (15): CD38, EGFR, EPOR, FCRL4, GLI2, GLO1, GMNN, HSPA2, IL33, KIT, KRT19, MYLK, PIK3CG, SULT1A2, TBXA2R

Column: 41467_2021_21146_MOESM12_ESM.xlsx-Supplemental_Data_File_10-Unnamed_464
Caption: according to analyses using the hypergeometric test (Supplementary Fig. 4a and Supplementary Data Files 8–**10**)  Supplementary Data 10
Genes (15): AKT1, CASP1, EGR1, GNPDA1, GRIK2, IL18RAP, ITGB1, LEPR, NOTCH1, PIK3CB, POLR1G, RHOC, SCUBE1, TBL2, TNNI3

Column: 41467_2021_21146_MOESM12_ESM.xlsx-Supplemental_Data_File_10-Unnamed_465
Caption: according to analyses using the hypergeometric test (Supplementary Fig. 4a and Supplementary Data Files 8–**10**)  Supplementary Data 10
Genes (15): ADAM33, ADIPOR1, AFF3, AHR, ALAD, BCL6, CD28, DNMT3B, ERCC3, GAD1, GRWD1, IL18R1, KIDINS220, TNNT2, TXNRD2

Column: 41467_2021_21146_MOESM12_ESM.xlsx-Supplemental_Data_File_10-Unnamed_466
Caption: according to analyses using the hypergeometric test (Supplementary Fig. 4a and Supplementary Data Files 8–**10**)  Supplementary Data 10
Genes (15): ARG1, CCR3, CD244, CSF2, CYP3A5, ELF5, GP1BA, GTPBP4, IKBKB, NCF2, RGS6, RHOG, RPP21, SETD2, TPM1

Column: 41467_2021_21146_MOESM12_ESM.xlsx-Supplemental_Data_File_10-Unnamed_467
Caption: according to analyses using the hypergeometric test (Supplementary Fig. 4a and Supplementary Data Files 8–**10**)  Supplementary Data 10
Genes (15): APEX1, BABAM1, BCL6, CD276, COL9A1, H2AX, IRF2, LBP, MARK2, MVK, NPY, PPT2, SLC11A1, SPRED1, TIMP1

Column: 41467_2021_21146_MOESM12_ESM.xlsx-Supplemental_Data_File_10-Unnamed_468
Caption: according to analyses using the hypergeometric test (Supplementary Fig. 4a and Supplementary Data Files 8–**10**)  Supplementary Data 10
Genes (15): ANO5, CGA, CUL5, ENG, GSTA2, H3C4, HMOX1, LCK, LY6G6C, LY86, MMP16, POR, SMAD3, STAT5B, TYMS

Column: 41467_2021_21146_MOESM12_ESM.xlsx-Supplemental_Data_File_10-Unnamed_469
Caption: according to analyses using the hypergeometric test (Supplementary Fig. 4a and Supplementary Data Files 8–**10**)  Supplementary Data 10
Genes (15): DNMT3B, GSK3B, HMBS, ITGA2, KCNE2, MASP2, NLRP3, PAFAH1B1, POU2F1, PRR3, PSMC3IP, RFC1, TSC1, WDHD1, XRCC4

Column: 41467_2021_21146_MOESM12_ESM.xlsx-Supplemental_Data_File_10-Unnamed_470
Caption: according to analyses using the hypergeometric test (Supplementary Fig. 4a and Supplementary Data Files 8–**10**)  Supplementary Data 10
Genes (14): ADD1, ADH1B, ANXA5, CCL23, CYP11B2, DMPK, FGB, HMGA1, ITGA2B, LST1, NOTCH4, VKORC1, VPS13C, WRN

Column: 41467_2021_21146_MOESM12_ESM.xlsx-Supplemental_Data_File_10-Unnamed_471
Caption: according to analyses using the hypergeometric test (Supplementary Fig. 4a and Supplementary Data Files 8–**10**)  Supplementary Data 10
Genes (14): AURKA, BSND, CD300LF, GTF2IRD1, HRAS, IARS1, IL17F, ITGAE, REG3A, SCD, SELL, SPP1, TNFRSF10A, U2AF1

Column: 41467_2021_21146_MOESM12_ESM.xlsx-Supplemental_Data_File_10-Unnamed_472
Caption: according to analyses using the hypergeometric test (Supplementary Fig. 4a and Supplementary Data Files 8–**10**)  Supplementary Data 10
Genes (14): AIM2, C3, CCL26, CD38, CST3, ID1, ITGAV, NR4A3, OXTR, SOD3, TCN2, TREX2, UGT2B7, WFS1

Column: 41467_2021_21146_MOESM12_ESM.xlsx-Supplemental_Data_File_10-Unnamed_473
Caption: according to analyses using the hypergeometric test (Supplementary Fig. 4a and Supplementary Data Files 8–**10**)  Supplementary Data 10
Genes (14): ANGPTL4, CDKN2B, DYSF, GDF15, HELQ, IDE, IL33, ITGB3, LYPD4, MBD4, MSH2, SLC4A2, TGFBR3, TNFRSF6B

Column: 41467_2021_21146_MOESM12_ESM.xlsx-Supplemental_Data_File_10-Unnamed_474
Caption: according to analyses using the hypergeometric test (Supplementary Fig. 4a and Supplementary Data Files 8–**10**)  Supplementary Data 10
Genes (14): ABCC2, ABCC4, CD38, CXCR2, GNPAT, IDH3A, IL23R, ITIH1, MT2A, NGF, PLA2G4A, POLE, SHMT1, TRIM28

Column: 41467_2021_21146_MOESM12_ESM.xlsx-Supplemental_Data_File_10-Unnamed_475
Caption: according to analyses using the hypergeometric test (Supplementary Fig. 4a and Supplementary Data Files 8–**10**)  Supplementary Data 10
Genes (14): CDKN1A, CTRL, EHMT2, GSTM3, ILF3, INSIG1, KCNA5, MTTP, NR1D2, PHB1, PTGES, SCNN1D, UNC5C, WFS1

Column: 41467_2021_21146_MOESM12_ESM.xlsx-Supplemental_Data_File_10-Unnamed_476
Caption: according to analyses using the hypergeometric test (Supplementary Fig. 4a and Supplementary Data Files 8–**10**)  Supplementary Data 10
Genes (13): ADA, BTD, CD8A, CTNNA2, EBF1, FGFR2, IGF2R, IPO4, MTMR9, MTR, PRSS1, VIP, ZNF699
